Source: Rummagene, which extracts columns of genes from supplementary tables. Genes are given as human symbols even where the study used another organism, and not in the table's order.

Genes (2210): AAAS, AARS1, AARS2, AASDHPPT, AATF, ABCB10, ABCB6, ABCB7, ABCB8, ABCD3, ABCE1, ABCF1, ABCF2, ABHD10, ABHD11, ABHD12, ABHD6, ABI1, ACAA1, ACAA2, ACAD11, ACAD9, ACADS, ACADSB, ACADVL, ACAT1, ACAT2, ACBD3, ACO2, ACOT13, ACOT7, ACOT9, ACOX1, ACP2, ACSF3, ACSL3, ACTBL2, ACTG1, ACTN1, ACTN4, ACTR2, ACTR3, ADAM10, ADAM15, ADAM9, ADAR, ADGRG6, ADH5, ADNP, ADSS2, AFF4, AFG2B, AFG3L2, AGMAT, AGPAT1, AGPAT2, AGPAT3, AGPAT5, AGPS, AGRN, AGTRAP, AHCTF1, AHCY, AHNAK, AHNAK2, AHSG, AIFM1, AIFM2, AIMP1, AIP, AK2, AK3, AKAP1, AKAP13, AKAP8L, AKR1B1, ALB, ALCAM, ALDH18A1, ALDH1L2, ALDH2, ALDH3B1, ALDH5A1, ALDH6A1, ALDH7A1, ALDH9A1, ALG1, ALG13, ALG2, ALG5, ALG8, ALG9, ALPG, ALPP, ALYREF, AMACR, AMBP, ANAPC7, ANKLE2, ANKZF1, ANO6, ANP32B, ANP32E, ANPEP, ANXA1, ANXA11, ANXA3, ANXA7, AP1B1, AP1G1, AP1M1, AP2A1, AP2M1, APEH, APEX1, APH1A, API5, APLP2, APMAP, APOA1, APOBEC3B, APOBEC3C, APOC3, APOH, APOL2, APOO, APP, AQR, ARF4, ARF5, ARF6, ARFGAP1, ARFIP2, ARFRP1, ARHGAP1, ARHGEF2, ARL1, ARL6IP5, ARL6IP6, ARL8A, ARL8B, ARMC10, ARMCX3, ARPC1B, ARPC2, ARPC3, ARPC5, ARPC5L, ASAH1, ASF1B, ASPH, ATAD1, ATAD2, ATAD3A, ATAD3B, ATG3, ATP13A1, ATP1A1, ATP1B1, ATP1B3, ATP2A2, ATP2B1, ATP2C1, ATP5F1C, ATP5F1D, ATP5IF1, ATP5ME, ATP5MF, ATP5MG, ATP5MK, ATP5PD, ATP5PF, ATP5PO, ATP6V0A2, ATP6V0C, ATP6V0D1, ATP6V1A, ATP6V1E1, ATP6V1G1, ATPAF1, ATRX, ATXN10, ATXN2L, AURKB, B2M, B4GALT1, BAG2, BAG3, BAIAP2, BAIAP2L1, BANF1, BASP1, BAZ1B, BCAP29, BCAP31, BCAS2, BCAT2, BCCIP, BCKDHB, BCKDK, BCL2L12, BCL2L13, BCLAF1, BCS1L, BDH1, BDH2, BIN1, BLM, BLVRA, BMS1, BNIP1, BOLA2, BOP1, BPTF, BRI3BP, BROX, BSG, BST2, BTF3, BUB3, BUD23, BUD31, BYSL, BZW2, C12orf43, C1QBP, C1orf35, C8orf33, C9, CA5B, CACYBP, CAD, CALD1, CALU, CANT1, CANX, CAP1, CAPN1, CAPN2, CAPNS1, CAPRIN1, CAPZA1, CAPZA2, CAPZB, CARS2, CASK, CAT, CAV1, CAV2, CAVIN1, CAVIN3, CBR1, CBX8, CCAR1, CCAR2, CCDC12, CCDC137, CCDC47, CCDC51, CCDC59, CCDC86, CCNY, CCT3, CCT4, CCT6A, CCT7, CCT8, CD151, CD276, CD2BP2, CD44, CD46, CD47, CD55, CD58, CD59, CD63, CD99, CDC20, CDC40, CDC42EP1, CDC42SE2, CDC50A, CDC5L, CDC73, CDCA5, CDCA8, CDCP1, CDK2, CDK4, CDK5RAP1, CDK5RAP3, CDKAL1, CDKN2AIP, CDS2, CDYL, CEBPZ, CELF1, CEMIP2, CENPF, CENPV, CEPT1, CERS2, CFL2, CGAS, CHAF1B, CHAMP1, CHCHD1, CHCHD3, CHD3, CHDH, CHERP, CHMP2A, CHMP4B, CHMP6, CHORDC1, CHPT1, CHST3, CHTOP, CIB1, CISD2, CKAP4, CKAP5, CLCN7, CLDN1, CLDND1, CLIC1, CLIC4, CLINT1, CLN6, CLPB, CLPP, CLPTM1, CLPTM1L, CLTB, CLTC, CLU, CMAS, CMC1, CNBP, CNIH4, CNN2, CNNM4, CNOT10, CNOT12, CNOT9, CNP, CNPY2, COA6, COASY, COBL, COIL, COL4A2, COL5A1, COL7A1, COLGALT1, COMMD9, COMTD1, COPA, COPB2, COPE, COPS2, COPS4, COPS5, COPZ1, COQ5, COQ7, CORO1C, COTL1, COX11, COX15, COX4I1, COX5A, COX5B, COX6B1, COX6C, COX7A2, COX7A2L, COX7C, COXFA4, CPD, CPNE1, CPNE8, CPOX, CPS1, CPSF1, CPSF3, CPSF6, CPSF7, CPT1A, CPT2, CRAT, CRELD2, CRIP2, CRTAP, CS, CSE1L, CSNK1E, CSPG4, CSRP2, CSTB, CSTF1, CSTF2, CTDSPL2, CTNNA1, CTNNA2, CTNNBL1, CTPS1, CTSZ, CUL4A, CUL4B, CUL9, CXADR, CXorf38, CYB5A, CYB5B, CYB5R1, CYB5R3, CYBA, CYC1, CYCS, CYFIP1, CYP51A1, CYSTM1, DAB2, DAD1, DAG1, DAP3, DARS1, DARS2, DAZAP1, DBI, DBN1, DBNL, DBT, DCAF13, DCAKD, DCXR, DDB1, DDOST, DDRGK1, DDT, DDX1, DDX10, DDX17, DDX18, DDX20, DDX21, DDX23, DDX27, DDX28, DDX31, DDX42, DDX46, DDX51, DDX54, DDX56, DDX6, DECR2, DEGS1, DEK, DENR, DERL1, DERL2, DGAT1, DHCR7, DHRS1, DHRS7B, DHTKD1, DHX15, DHX30, DHX36, DHX37, DHX38, DHX57, DHX8, DHX9, DIAPH1, DIAPH3, DIMT1, DIP2B, DKC1, DLAT, DLD, DLG1, DLST, DMAC1, DMAC2L, DMD, DNAH3, DNAH8, DNAJA2, DNAJA3, DNAJB1, DNAJB11, DNAJB12, DNAJB14, DNAJC11, DNAJC13, DNAJC17, DNAJC2, DNAJC21, DNAJC3, DNAJC5, DNAJC7, DNAJC8, DNASE2, DNM1L, DNM2, DNMT1, DNTTIP2, DOT1L, DPAGT1, DPF2, DPM1, DPM3, DPY19L1, DPYSL2, DRAP1, DSG2, DST, DUT, DYNC1H1, DYNC1LI2, DYNLT1, DYSF, EBF2, EBNA1BP2, EBP, ECE1, ECH1, ECHDC1, ECHDC3, ECHS1, EDC4, EDF1, EEA1, EED, EEF1A2, EEF1D, EEF1G, EEF2, EEFSEC, EFHD2, EGFR, EHD1, EHD2, EHMT1, EI24, EIF2A, EIF2AK2, EIF2B1, EIF2B2, EIF2D, EIF2S1, EIF2S2, EIF3D, EIF3E, EIF3F, EIF3I, EIF3K, EIF3L, EIF3M, EIF4A1, EIF4B, EIF4E, EIF4EBP1, EIF5, EIF5B, EIF6, ELAVL1, ELMOD2, ELOA, ELOB, ELOC, ELOVL1, ELOVL5, EMC10, EMC2, EMC3, EMC6, EMD, EMG1, ENG, ENO1, EPB41L1, EPB41L2, EPHA2, EPHX1, EPHX4, EPM2A, EPPK1, EPRS1, EPS8, ERAL1, ERG28, ERGIC1, ERGIC2, ERGIC3, ERH, ERLIN2, ERMP1, ERO1A, ERP44, ESAM, ESF1, ESYT2, ETF1, ETFA, ETFB, ETFDH, ETHE1, EVPL, EWSR1, EXD2, EXOC2, EXOC4, EXOG, EXOSC1, EXOSC10, EXOSC4, EXOSC9, EXT2, EXTL2, F5, FA2H, FABP3, FADS1, FADS3, FAF2, FAHD1, FAM114A2, FAM120A, FAM234A, FAM32A, FAM3C, FAR1, FARP1, FARS2, FARSB, FASN, FASTKD3, FASTKD4, FAU, FBL, FBRSL1, FDFT1, FDPS, FDX1, FEN1, FGF2, FH, FIP1L1, FIS1, FKBP2, FKBP3, FKBP4, FKBP8, FKBP9, FLAD1, FLOT1, FLOT2, FLVCR1, FMNL1, FOLR1, FOXRED1, FPGS, FSCN1, FTSJ3, FUBP1, FUNDC1, FUS, FXR1, FXR2, FYTTD1, G3BP2, G6PD, GADD45GIP1, GALNT1, GALNT2, GANAB, GART, GATAD2B, GCDH, GCLM, GCSH, GDA, GDI2, GEMIN4, GET1, GET3, GFM1, GFM2, GFPT1, GFUS, GGCX, GIPC1, GLB1, GLE1, GLG1, GLRX3, GLRX5, GLS, GNA11, GNA13, GNAI3, GNAQ, GNB1, GNB2, GNG12, GNG5, GNL2, GNL3, GNL3L, GNPAT, GOLGA1, GOLGA2, GOLGA4, GOLGA7, GOLGB1, GOLIM4, GOLM2, GOLPH3, GOLT1B, GORASP1, GORASP2, GOSR1, GOSR2, GOT2, GPATCH4, GPC1, GPD2, GPRC5A, GPRIN1, GPS1, GPX1, GPX8, GRAMD2B, GRHPR, GRPEL1, GRSF1, GSDME, GSN, GSPT1, GSTP1, GTF2I, GTF3C4, GTF3C5, GTPBP10, GTPBP2, GTPBP4, GTPBP6, GYG1, GYS1, H1-0, H1-10, H1-2, H1-3, H1-4, H1-5, H3-7, HACD2, HACD3, HACL2, HADH, HADHA, HADHB, HAT1, HAX1, HCFC1, HDAC2, HDGF, HDHD5, HDLBP, HEATR1, HEXA, HEXB, HGS, HIBADH, HIBCH, HIGD2A, HINT1, HINT2, HINT3, HIVEP3, HK1, HKDC1, HLA-A, HLA-B, HLA-C, HLTF, HM13, HMG20A, HMGA1, HMGB2, HMGCL, HMGCS1, HMGN3, HMGN4, HMOX1, HMOX2, HNRNPA0, HNRNPA3, HNRNPAB, HNRNPC, HNRNPDL, HNRNPH1, HNRNPH2, HNRNPK, HNRNPL, HNRNPM, HP1BP3, HPDL, HPRT1, HS2ST1, HSD17B10, HSD17B11, HSD17B12, HSD17B4, HSDL2, HSP90AB1, HSPA14, HSPA4L, HSPBP1, HSPD1, HSPH1, HUWE1, HYOU1, IARS2, IBA57, ICAM1, ICMT, IDH2, IDH3A, IDH3B, IER3IP1, IFI16, IFI30, IFITM3, IGBP1, IGF2BP1, IGF2BP3, IGF2R, IGFBP7, IKBIP, IL18, ILF2, ILF3, IMMT, IMP3, IMP4, IMPDH2, INA, INCENP, INF2, INSR, IPO4, IPO7, IQGAP2, IQGAP3, ISOC2, IST1, ISY1, ITGA1, ITGA2, ITGA3, ITGA5, ITGA6, ITGAV, ITGB1, ITGB4, ITGB5, ITGB6, ITPR1, ITPR2, ITPR3, ITPRID2, IVD, IWS1, JAGN1, JAK1, JUP, KARS1, KAT7, KDELR3, KDM1A, KDM2A, KGD4, KHDRBS1, KHSRP, KIAA2013, KIDINS220, KIF22, KIF2A, KIF2C, KIF4A, KIFBP, KMT2A, KNOP1, KPNA1, KPNA2, KPNA3, KPNA4, KPNB1, KRT1, KRT10, KRT15, KRT17, KRT18, KRT2, KRT7, KRT8, KRT80, KRT85, KRT9, KRTCAP2, KTN1, KYNU, L1CAM, LAMA5, LAMP1, LAMP2, LAMTOR1, LAMTOR2, LAMTOR3, LAMTOR5, LARP1, LARP4, LARP4B, LARS2, LAS1L, LBR, LDHB, LDLR, LEMD3, LETM1, LETMD1, LGALS1, LGALS3BP, LIG3, LIMA1, LMAN1, LMAN2, LMBRD2, LMNA, LMNB1, LMNB2, LMO7, LNPEP, LONP1, LONP2, LPCAT4, LRIF1, LRPPRC, LRRC40, LRRC47, LRRC57, LRRC59, LRRC7, LRRC8A, LSM14B, LSM2, LSM4, LSM5, LSS, LUC7L2, LUZP1, LYAR, LYPLA2, LYRM4, MACF1, MACO1, MACROH2A1, MACROH2A2, MAGED2, MAGT1, MAK16, MALSU1, MAN1B1, MAN2A1, MANBAL, MANF, MAOB, MAP1S, MAP2K1, MAP2K6, MAP4, MAP7, MARCKS, MARCKSL1, MAT2A, MBD4, MBOAT7, MCAM, MCAT, MCCC2, MCFD2, MCM2, MCM5, MCM6, MCM7, MCRIP2, MCTS1, MCU, MCUR1, MDH2, ME2, ME3, MEAF6, MECR, MEN1, MEPCE, MESD, MET, METAP2, METTL15, MFN2, MFSD1, MFSD12, MGAT1, MGAT2, MGLL, MGST1, MGST2, MGST3, MIA3, MICU1, MICU2, MIF, MIMS1, MINK1, MIPEP, MISP, MITD1, MIX23, MKI67, MKKS, MLEC, MLF2, MMAB, MMUT, MORF4L1, MOV10, MPHOSPH10, MPST, MPZL1, MRGBP, MRM1, MRM3, MRPL1, MRPL10, MRPL11, MRPL13, MRPL14, MRPL15, MRPL16, MRPL17, MRPL18, MRPL19, MRPL2, MRPL20, MRPL22, MRPL23, MRPL27, MRPL28, MRPL3, MRPL30, MRPL32, MRPL33, MRPL34, MRPL35, MRPL37, MRPL38, MRPL39, MRPL40, MRPL41, MRPL42, MRPL43, MRPL44, MRPL45, MRPL46, MRPL47, MRPL48, MRPL49, MRPL50, MRPL52, MRPL53, MRPL54, MRPL55, MRPL58, MRPL9, MRPS10, MRPS14, MRPS15, MRPS16, MRPS18A, MRPS18B, MRPS2, MRPS21, MRPS22, MRPS23, MRPS24, MRPS25, MRPS26, MRPS28, MRPS30, MRPS33, MRPS34, MRPS5, MRPS7, MRPS9, MRRF, MSH2, MSI2, MSLN, MTA1, MTA2, MTA3, MTCH2, MTDH, MTG2, MTHFD1, MTHFD1L, MTIF2, MTO1, MTOR, MTPAP, MTREX, MTX1, MTX2, MTX3, MUC1, MUC13, MVP, MXRA7, MYBBP1A, MYCBP, MYDGF, MYH9, MYL6, MYO1B, MYO1C, MYO1E, MYOF, NAA50, NAGA, NAP1L1, NAP1L4, NAPA, NARS1, NARS2, NAT10, NAXE, NBAS, NCAM2, NCAPD2, NCAPG, NCBP1, NCEH1, NCKAP1, NCLN, NCOA5, NCSTN, NDC1, NDUFA10, NDUFA11, NDUFA12, NDUFA13, NDUFA2, NDUFA5, NDUFA6, NDUFAB1, NDUFAF1, NDUFAF2, NDUFAF3, NDUFAF4, NDUFB10, NDUFB3, NDUFB4, NDUFB5, NDUFB6, NDUFB7, NDUFB8, NDUFB9, NDUFS1, NDUFS2, NDUFS4, NDUFS5, NDUFS6, NDUFS7, NDUFS8, NDUFV1, NDUFV2, NECTIN2, NEDD4, NEGR1, NELFB, NEMF, NEU1, NEXN, NFS1, NFU1, NFX1, NFYA, NGDN, NGRN, NHERF1, NHERF2, NHP2, NIFK, NIP7, NIPBL, NIPSNAP1, NIPSNAP2, NLE1, NLRX1, NME1, NME6, NMNAT1, NMT1, NNT, NOA1, NOC2L, NOC3L, NOC4L, NOL11, NOL6, NOL7, NOL9, NOLC1, NOMO1, NONO, NOP14, NOP16, NOP2, NOP56, NOP58, NPC2, NPEPPS, NPM1, NPM3, NPR1, NPTX1, NR3C1, NRAS, NRDC, NRM, NSDHL, NSF, NSFL1C, NSMCE3, NSUN2, NSUN4, NSUN5, NT5DC2, NUCB1, NUCLEOLIN, NUDT12, NUDT16L1, NUFIP2, NUMBL, NUP107, NUP133, NUP153, NUP155, NUP160, NUP188, NUP205, NUP210, NUP35, NUP37, NUP42, NUP85, NUP88, NUP93, NUP98, NUSAP1, NUTF2, NVL, NXF1, OAS3, OAT, OCIAD1, OGDH, OMA1, OPA1, OSBP, OSBPL3, OSBPL5, OXA1L, OXNAD1, OXSR1, P3H1, P4HA1, P4HB, PA2G4, PABPC4, PABPN1, PACSIN3, PAFAH1B1, PAFAH1B3, PAICS, PAIP1, PALLD, PALM, PANX1, PARP1, PARVA, PAWR, PBXIP1, PC, PCBP1, PCBP2, PCCA, PCCB, PCK2, PCM1, PCMT1, PCNA, PDAP1, PDCD10, PDCD11, PDCD5, PDE12, PDHB, PDHX, PDIA3, PDIA5, PDIA6, PDK2, PDLIM7, PDPR, PDS5A, PDS5B, PEDS1, PELP1, PEPD, PES1, PEX10, PEX16, PEX19, PFDN2, PFKL, PFKM, PFKP, PFN1, PGAM5, PGD, PGLS, PGM1, PGRMC1, PGRMC2, PHB2, PHF10, PHF5A, PHF8, PHIP, PHLDA2, PI4K2A, PICALM, PIEZO1, PIGBOS1, PIGK, PIGS, PIGT, PIGU, PIK3C3, PIK3R4, PIP4P1, PITPNB, PITRM1, PKN2, PKP2, PLCD3, PLEC, PLGRKT, PLIN3, PLLP, PLOD1, PLOD2, PLP2, PLPP2, PLRG1, PLS3, PMPCA, PMVK, PNKD, PNN, PNO1, PNPLA4, PNPLA6, PNPT1, PODXL, POFUT1, POGLUT3, POLDIP2, POLR1B, POLR1C, POLR1G, POLR2A, POLR2B, POLR2E, POLR2H, POM121C, PON2, POP1, POP4, PPA2, PPIC, PPIE, PPIH, PPIL1, PPL, PPME1, PPOX, PPP1CC, PPP1R12A, PPP1R13L, PPP2R1A, PPP2R5D, PPP3CA, PPT1, PQBP1, PRAF2, PRCP, PRDX1, PRDX3, PREB, PRKAG1, PRKCD, PRKCI, PRKCSH, PRKDC, PRKRA, PRNP, PRORP, PRP4K, PRPF19, PRPF3, PRPF40A, PRPF6, PRPF8, PRPSAP1, PRRC1, PRRC2A, PRRC2C, PRSS21, PRXL2A, PSAP, PSAT1, PSCA, PSEN1, PSIP1, PSMA2, PSMA3, PSMA4, PSMA6, PSMA7, PSMB1, PSMB3, PSMB4, PSMB5, PSMB6, PSMB7, PSMB9, PSMC1, PSMC2, PSMC3, PSMC4, PSMC5, PSMD1, PSMD10, PSMD12, PSMD13, PSMD14, PSMD3, PSMD4, PSMD5, PSMD6, PSME1, PSME2, PSMF1, PSMG1, PTBP1, PTCD3, PTDSS1, PTGES2, PTGES3, PTGFRN, PTGS1, PTK7, PTP4A1, PTPA, PTPMT1, PTPN1, PTPN11, PTPRD, PTRH1, PTRH2, PTRHD1, PUF60, PUM1, PUM3, PUS1, PVR, PWP1, PWP2, PXMP2, PYGL, PYM1, QPCTL, QRSL1, QSOX2, RAB10, RAB14, RAB1A, RAB21, RAB22A, RAB23, RAB27A, RAB31, RAB32, RAB34, RAB35, RAB3GAP1, RAB3GAP2, RAB4A, RAB5A, RAB5B, RAB5C, RAB7A, RAB8A, RAB8B, RABL3, RACGAP1, RACK1, RAD21, RAD50, RAE1, RALB, RALY, RAN, RANBP1, RANBP2, RANBP6, RANGAP1, RAP1A, RAP1B, RARS1, RAVER1, RBBP4, RBBP5, RBBP6, RBBP7, RBM12B, RBM14, RBM15, RBM15B, RBM25, RBM26, RBM28, RBM3, RBM34, RBM42, RBM6, RBMX, RBMXL1, RCC1, RCC1L, RCC2, RCE1, RCL1, RCN2, RCN3, RCOR1, RDH11, RDH13, RDH14, RDX, REEP4, REEP5, REEP6, RELA, RER1, RETSAT, RFC2, RFC4, RFC5, RFT1, RFTN1, RGS19, RGS9, RHEB, RHOB, RHOD, RHOF, RHOT1, RIDA, RIF1, RIN1, RING1, RIOX2, RNF185, RNF213, RNF5, RNH1, RO60, ROMO1, RP2, RPA1, RPA3, RPF1, RPL10, RPL10A, RPL11, RPL13, RPL14, RPL15, RPL18, RPL18A, RPL19, RPL21, RPL22, RPL23, RPL23A, RPL26L1, RPL27, RPL28, RPL29, RPL30, RPL31, RPL32, RPL34, RPL35A, RPL36, RPL37A, RPL38, RPL4, RPL5, RPL6, RPL7L1, RPL8, RPL9, RPLP1, RPLP2, RPN1, RPN2, RPRD1B, RPS11, RPS12, RPS13, RPS14, RPS15, RPS15A, RPS16, RPS17, RPS18, RPS19, RPS2, RPS20, RPS21, RPS23, RPS24, RPS25, RPS27, RPS28, RPS3, RPS3A, RPS4X, RPS5, RPS6, RPS7, RPS8, RPS9, RRAS, RRAS2, RRBP1, RRM1, RRP1, RRP12, RRP15, RRP1B, RRP36, RRP7A, RRP9, RRS1, RSL1D1, RTN3, RTN4, RTRAF, RUFY1, RUSF1, RUVBL1, RUVBL2, S100A10, S100A13, S100A16, S100A4, S100A6, S100P, SACK1H, SACM1L, SAFB, SAFB2, SAMM50, SAP18, SARS2, SART1, SART3, SBDS, SCAMP2, SCAMP3, SCARB1, SCCPDH, SCFD1, SCFD2, SCML2, SCO1, SCO2, SCP2, SCRIB, SCYL1, SDCBP, SDF4, SDHA, SDHAF2, SDHB, SDHC, SEC13, SEC16A, SEC22A, SEC22B, SEC23B, SEC23IP, SEC24B, SEC61B, SEC61G, SEC63, SEH1L, SELENOK, SELENOM, SENP1, SERF2, SERPINB6, SF1, SF3A1, SF3B1, SF3B3, SF3B4, SF3B5, SF3B6, SFN, SFPQ, SFT2D2, SFXN1, SFXN3, SGPL1, SGPP1, SHC1, SIL1, SKP1, SLC12A2, SLC12A3, SLC12A4, SLC16A1, SLC16A3, SLC16A7, SLC1A1, SLC1A4, SLC1A5, SLC20A1, SLC25A1, SLC25A10, SLC25A11, SLC25A12, SLC25A13, SLC25A15, SLC25A17, SLC25A20, SLC25A24, SLC25A26, SLC25A3, SLC25A35, SLC25A4, SLC25A40, SLC25A5, SLC25A6, SLC27A2, SLC27A3, SLC29A1, SLC29A2, SLC2A1, SLC30A5, SLC30A7, SLC31A1, SLC33A1, SLC35A2, SLC35A3, SLC35A4, SLC35B1, SLC35B2, SLC35E1, SLC38A1, SLC38A10, SLC38A2, SLC39A1, SLC39A10, SLC39A14, SLC39A7, SLC39A9, SLC3A2, SLC41A3, SLC44A2, SLC4A2, SLC4A7, SLC6A6, SLC6A9, SLC75A1, SLC7A1, SLC7A6, SLCO3A1, SLCO4A1, SLIRP, SLTM, SMARCA4, SMARCA5, SMARCC1, SMARCC2, SMARCD1, SMARCD2, SMARCE1, SMC3, SMC4, SMC6, SMIM20, SMNDC1, SMPD4, SMS, SMU1, SNAP23, SNAPIN, SND1, SNIP1, SNRNP200, SNRPA, SNRPA1, SNRPB2, SNRPD1, SNRPD2, SNRPD3, SNRPE, SNRPF, SNTB2, SNU13, SNW1, SNX1, SNX12, SNX2, SNX6, SNX8, SOAT1, SOD2, SON, SP110, SPATS2, SPCS2, SPCS3, SPG7, SPOUT1, SPPL2A, SPR, SPTAN1, SPTBN1, SPTLC1, SPTLC2, SPTY2D1, SRC, SRD5A3, SRM, SRP14, SRP19, SRP54, SRP68, SRP9, SRPK1, SRPRA, SRPRB, SRRM1, SRRT, SRSF1, SRSF10, SRSF7, SRSF9, SSBP1, SSR1, SSR3, SSR4, SSRP1, ST6GALNAC4, ST7, STAT1, STAT3, STEAP3, STIM1, STOM, STOML2, STRAP, STT3B, STUB1, STX10, STX12, STX18, STX6, STX8, STXBP1, STXBP2, STXBP3, SUCLG1, SUGT1, SUPT16H, SUPT6H, SUPV3L1, SURF1, SURF4, SURF6, SYNCRIP, SYNE1, SYNGR2, SYNGR3, SYPL1, TACSTD2, TAF15, TAGLN2, TAMM41, TAOK3, TAP1, TAPBP, TARBP2, TARS1, TARS2, TASOR, TBC1D10B, TBCD, TBL2, TBL3, TCERG1, TCF20, TCF25, TCIRG1, TCP1, TCP11L1, TDRKH, TECR, TEFM, TEX10, TEX264, TFAM, TFAP2D, TFAP4, TFB1M, TFCP2, TFRC, TGOLN2, THEM4, THOC2, THOC6, THRAP3, THYN1, TIA1, TIAL1, TIMM10, TIMM13, TIMM17B, TIMM22, TIMM50, TIMM8A, TIMM9, TIMMDC1, TIMP1, TIPE1, TLCD1, TLN1, TM4SF1, TM9SF1, TM9SF2, TM9SF4, TMA16, TMCO1, TMED10, TMED3, TMED4, TMED5, TMED9, TMEM109, TMEM126A, TMEM126B, TMEM127, TMEM165, TMEM192, TMEM201, TMEM209, TMEM214, TMEM223, TMEM245, TMEM256, TMEM258, TMEM263, TMEM41B, TMEM43, TMEM87A, TMEM97, TMPO, TMSB10, TMSB4X, TMT1B, TMTC3, TMX2, TMX3, TNFAIP2, TNFRSF10A, TNPO1, TOE1, TOMM34, TOMM40, TOMM5, TOMM6, TOMM70, TOP1, TOP2A, TOP2B, TOR1AIP1, TOR1AIP2, TOR3A, TP53BP1, TPCN1, TPD52, TPM2, TPP1, TPR, TPT1, TRAF2, TRAFD1, TRAM1, TRAM2, TRAP1, TREX1, TRIM24, TRIM25, TRIM26, TRIM27, TRIM28, TRIM29, TRIM33, TRIP12, TRIP13, TRMT1, TRMT10C, TRMT1L, TRMT61B, TRNT1, TRRAP, TRUB2, TSFM, TSG101, TSLIG3A, TSLIG3B, TSN, TSPAN4, TSR1, TST, TTI1, TTN, TUBA1B, TUBA1C, TUBA4A, TUBAL3, TUBB4A, TUBB6, TUBB8, TUBGCP2, TUFM, TWF1, TWF2, TXLNA, TXLNG, TXN, TXNRD1, TXNRD2, TYMS, TYSND1, U2AF2, UAP1, UBA5, UBAP2L, UBE2I, UBE2L3, UBE2M, UBE2V1, UBQLN1, UBQLN2, UBXN4, UCHL3, UCHL5, UFL1, UFM1, UFSP2, UGGT1, UGP2, UHRF1, UMPS, UNC13D, UNC45A, UNC93B1, UPF1, UPF3B, UQCC2, UQCC6, UQCR10, UQCRB, UQCRC1, UQCRC2, UQCRH, UQCRQ, URB1, USE1, USP10, USP39, USP5, USP7, UTP11, UTP14A, UTP18, UTP20, UTP3, UTP4, UTS2, UXS1, VAMP3, VAMP4, VAMP8, VAPA, VAPB, VASP, VAT1, VAV2, VDAC1, VDAC2, VDAC3, VEZT, VKORC1L1, VMA12, VPS26A, VPS45, VRK1, VRK2, VTA1, VTI1A, VTI1B, VWA8, WARS1, WARS2, WBP11, WDFY1, WDR12, WDR18, WDR3, WDR33, WDR36, WDR43, WDR5, WDR70, WDR74, WDR75, WFS1, WWP2, XPC, XPNPEP3, XPO1, XPO5, XPOT, XRCC5, XRCC6, XRN1, XRN2, YARS1, YBX1, YEATS4, YES1, YIPF5, YTHDF2, YWHAG, YWHAQ, YWHAZ, ZBTB11, ZC3H11A, ZC3H13, ZC3H15, ZC3H18, ZC3HAV1, ZFR, ZMPSTE24, ZMYND8, ZNF148, ZNF326, ZNF512B, ZNF592, ZNF593, ZNF598, ZNF787, ZYX
Column: 41467_2021_26694_MOESM4_ESM.xlsx-NR-SP-Gene_names
Caption: with SP group (AuSP-PEG-Ab). The results were shown in Fig. 5 and Supplementary Dataset **1**  Supplementary Dataset 1

Genes (1495): AAAS, AARS2, AASDHPPT, AATF, ABCB10, ABCB6, ABCB8, ABCD3, ABHD10, ABHD11, ABHD12, ABHD6, ABI1, ACAA1, ACAD11, ACADS, ACADSB, ACAT1, ACAT2, ACBD3, ACOT7, ACOT9, ACOX1, ACSF3, ACSL3, ACTBL2, ACTN1, ACTR2, ACTR3, ADAM10, ADAM15, ADAM9, ADAR, ADGRG6, ADH5, ADSS2, AFF4, AFG2B, AGMAT, AGPAT2, AGPAT3, AGPAT5, AGRN, AHCY, AHNAK2, AIFM2, AIP, AKAP1, AKAP13, AKAP8L, ALB, ALDH2, ALDH7A1, ALG13, ALG2, ALG8, ALG9, ALPP, ALYREF, AMACR, AMBP, ANAPC7, ANKLE2, ANKZF1, ANP32B, ANP32E, ANPEP, ANXA1, ANXA11, ANXA3, AP1G1, AP1M1, AP2A1, AP2M1, APEH, APH1A, API5, APLP2, APMAP, APOA1, APOBEC3B, APOBEC3C, APOC3, APOH, APP, ARF4, ARF5, ARF6, ARFGAP1, ARFIP2, ARFRP1, ARHGAP1, ARL1, ARL6IP6, ARL8A, ARL8B, ARMC10, ARMCX3, ARPC3, ARPC5, ARPC5L, ASAH1, ASF1B, ATAD2, ATAD3A, ATAD3B, ATG3, ATP1B1, ATP1B3, ATP5IF1, ATP5MF, ATP5PD, ATP5PF, ATP5PO, ATP6V0A2, ATP6V0C, ATP6V1A, ATP6V1E1, ATP6V1G1, ATPAF1, ATRX, ATXN10, ATXN2L, B4GALT1, BAG3, BAIAP2, BANF1, BASP1, BCAP29, BCAS2, BCAT2, BCCIP, BCKDHB, BCKDK, BCL2L12, BCL2L13, BCLAF1, BCS1L, BDH1, BDH2, BIN1, BLVRA, BMS1, BNIP1, BOLA2, BPTF, BROX, BSG, BST2, BTF3, BUB3, BUD23, BUD31, BYSL, BZW2, C12orf43, C1orf35, C8orf33, C9, CA5B, CACYBP, CAD, CALU, CANT1, CAPN1, CAPN2, CAPNS1, CAPZA1, CAPZA2, CARS2, CASK, CAT, CAV2, CAVIN3, CBR1, CBX8, CCAR2, CCDC12, CCDC137, CCDC47, CCDC51, CCDC59, CCDC86, CCNY, CCT3, CCT4, CCT6A, CCT7, CD151, CD276, CD44, CD55, CD58, CD63, CD99, CDC20, CDC40, CDC42EP1, CDC42SE2, CDC50A, CDC5L, CDCA5, CDCA8, CDCP1, CDK2, CDK4, CDK5RAP1, CDKAL1, CDKN2AIP, CDS2, CDYL, CELF1, CEMIP2, CENPF, CEPT1, CERS2, CFL2, CGAS, CHAF1B, CHAMP1, CHCHD1, CHDH, CHERP, CHMP2A, CHMP4B, CHMP6, CHORDC1, CHPT1, CHST3, CHTOP, CIB1, CLCN7, CLDN1, CLDND1, CLIC4, CLINT1, CLN6, CLPP, CLTB, CLTC, CLU, CMAS, CMC1, CNBP, CNIH4, CNN2, CNNM4, CNOT10, CNOT12, CNOT9, CNPY2, COA6, COASY, COBL, COIL, COL4A2, COL5A1, COMMD9, COMTD1, COPA, COPB2, COPE, COPS2, COPS4, COPS5, COQ5, COQ7, COX11, COX15, COX4I1, COX5B, COX6B1, COX7A2, COX7C, CPD, CPNE1, CPNE8, CPOX, CPSF1, CPSF3, CPSF6, CPSF7, CRELD2, CRIP2, CRTAP, CS, CSNK1E, CSPG4, CSRP2, CSTB, CSTF1, CSTF2, CTDSPL2, CTNNA1, CTNNA2, CTNNBL1, CTPS1, CTSZ, CUL4B, CUL9, CXADR, CXorf38, CYB5A, CYB5R1, CYB5R3, CYBA, CYC1, CYCS, CYSTM1, DAB2, DAP3, DBI, DBNL, DBT, DCAF13, DCAKD, DDOST, DDRGK1, DDT, DDX10, DDX20, DDX28, DDX31, DDX42, DDX46, DEGS1, DEK, DENR, DERL1, DERL2, DGAT1, DHRS1, DHRS7B, DHX30, DHX36, DHX37, DHX38, DHX57, DHX8, DIAPH1, DIAPH3, DIMT1, DKC1, DMAC1, DMAC2L, DNAH3, DNAH8, DNAJA3, DNAJB11, DNAJB14, DNAJC13, DNAJC17, DNAJC2, DNAJC21, DNAJC5, DNAJC7, DNAJC8, DNASE2, DNM1L, DNM2, DNMT1, DOT1L, DPAGT1, DPF2, DPYSL2, DSG2, DST, DYNC1H1, DYNC1LI2, DYNLT1, DYSF, EBF2, EBP, ECE1, ECH1, ECHDC1, ECHDC3, EDC4, EDF1, EED, EEF1G, EEF2, EEFSEC, EGFR, EHD1, EHD2, EHMT1, EI24, EIF2A, EIF2AK2, EIF2B1, EIF2B2, EIF2D, EIF2S1, EIF3D, EIF3E, EIF3F, EIF3K, EIF3L, EIF3M, EIF4A1, EIF4B, EIF4E, EIF4EBP1, EIF5, EIF6, ELMOD2, ELOA, ELOC, ELOVL5, EMC10, EMC3, EMC6, EPB41L1, EPB41L2, EPHX1, EPHX4, EPM2A, EPS8, ERAL1, ERG28, ERGIC1, ERGIC2, ERH, ERO1A, ESAM, ESF1, ESYT2, ETF1, ETFB, EVPL, EXOC2, EXOC4, EXOG, EXOSC1, EXOSC4, EXOSC9, EXT2, EXTL2, F5, FA2H, FADS1, FADS3, FAHD1, FAM114A2, FAM234A, FAM32A, FARP1, FARS2, FASN, FASTKD3, FAU, FBL, FBRSL1, FGF2, FH, FIP1L1, FKBP2, FKBP3, FLAD1, FLOT1, FLOT2, FLVCR1, FOLR1, FOXRED1, FPGS, FUBP1, FUNDC1, FXR1, G3BP2, G6PD, GALNT1, GANAB, GART, GATAD2B, GCDH, GCLM, GDI2, GEMIN4, GET1, GET3, GFM1, GFM2, GFPT1, GFUS, GGCX, GIPC1, GLE1, GLG1, GLRX3, GLRX5, GLS, GNA13, GNAI3, GNAQ, GNL3, GNPAT, GOLGA1, GOLGA4, GOLM2, GOLT1B, GORASP1, GORASP2, GOSR1, GOSR2, GPC1, GPD2, GPRIN1, GPX1, GRAMD2B, GRHPR, GSDME, GSN, GSPT1, GSTP1, GTF3C4, GTF3C5, GTPBP10, GTPBP2, GTPBP6, GYG1, GYS1, H1-0, H1-2, H3-7, HACD2, HACD3, HACL2, HADH, HADHB, HAT1, HAX1, HCFC1, HDAC2, HDHD5, HEXA, HGS, HIBADH, HIBCH, HIGD2A, HINT1, HINT2, HINT3, HIVEP3, HLA-A, HLA-B, HLA-C, HMG20A, HMGA1, HMGB2, HMGCL, HMGCS1, HMGN3, HMGN4, HMOX1, HMOX2, HNRNPA3, HNRNPC, HNRNPDL, HNRNPK, HNRNPM, HP1BP3, HPDL, HPRT1, HS2ST1, HSD17B10, HSD17B11, HSD17B4, HSP90AB1, HSPA14, HSPA4L, HSPBP1, HSPH1, HUWE1, HYOU1, IARS2, IBA57, ICMT, IDH3B, IER3IP1, IFI30, IFITM3, IGBP1, IGFBP7, IL18, IMMT, IMP4, IMPDH2, INCENP, INSR, IPO4, IPO7, IQGAP3, ISOC2, IST1, ISY1, ITGA1, ITGA2, ITGA3, ITGB4, ITGB5, ITGB6, ITPR1, ITPR2, ITPRID2, IWS1, JAGN1, JAK1, KAT7, KDELR3, KDM1A, KDM2A, KHDRBS1, KHSRP, KIAA2013, KIDINS220, KIF22, KIF2A, KIF2C, KIF4A, KIFBP, KMT2A, KNOP1, KPNA3, KPNA4, KRT15, KRT7, KRT80, KRT85, KRTCAP2, KYNU, LAMA5, LAMP1, LAMP2, LAMTOR3, LARP4, LARP4B, LBR, LDHB, LDLR, LETMD1, LIG3, LIMA1, LMAN2, LMBRD2, LMNA, LMNB2, LMO7, LNPEP, LONP1, LONP2, LPCAT4, LRIF1, LRPPRC, LRRC40, LRRC57, LRRC59, LRRC7, LRRC8A, LSM14B, LSM5, LSS, LUC7L2, LUZP1, MACO1, MACROH2A2, MAK16, MALSU1, MAN1B1, MANF, MAP1S, MAP2K1, MAP2K6, MAP7, MARCKS, MARCKSL1, MAT2A, MBD4, MBOAT7, MCAM, MCAT, MCFD2, MCM2, MCM5, MCRIP2, MCTS1, MCUR1, ME3, MEAF6, MECR, MEN1, MEPCE, MESD, MET, METAP2, METTL15, MFSD1, MGAT1, MGAT2, MGLL, MGST1, MGST2, MGST3, MICU1, MICU2, MIF, MIMS1, MINK1, MIPEP, MISP, MITD1, MIX23, MKKS, MLEC, MLF2, MMAB, MMUT, MORF4L1, MPST, MPZL1, MRGBP, MRM1, MRM3, MRPL1, MRPL10, MRPL14, MRPL16, MRPL19, MRPL2, MRPL20, MRPL22, MRPL23, MRPL27, MRPL28, MRPL3, MRPL32, MRPL33, MRPL34, MRPL35, MRPL42, MRPL43, MRPL44, MRPL46, MRPL48, MRPL50, MRPL52, MRPL53, MRPL54, MRPS15, MRPS16, MRPS18A, MRPS21, MRPS22, MRPS23, MRPS24, MRPS25, MRPS28, MRPS30, MRPS33, MRPS34, MRPS5, MSH2, MSI2, MSLN, MTA1, MTA3, MTCH2, MTDH, MTG2, MTHFD1L, MTIF2, MTO1, MTOR, MTX3, MUC1, MVP, MXRA7, MYCBP, MYDGF, MYH9, MYL6, MYO1B, MYO1C, MYOF, NAA50, NAGA, NAP1L1, NARS1, NARS2, NAXE, NBAS, NCAM2, NCAPD2, NCAPG, NCBP1, NCKAP1, NCOA5, NDUFA10, NDUFA11, NDUFA13, NDUFA2, NDUFA6, NDUFAF1, NDUFAF3, NDUFAF4, NDUFB3, NDUFB4, NDUFB5, NDUFB7, NDUFB8, NDUFB9, NDUFS1, NDUFS2, NDUFS5, NDUFS7, NDUFS8, NDUFV1, NECTIN2, NEDD4, NEGR1, NELFB, NEMF, NEU1, NEXN, NFU1, NFX1, NFYA, NGRN, NHERF2, NIFK, NIP7, NIPSNAP1, NLE1, NLRX1, NME1, NME6, NMNAT1, NMT1, NOA1, NOC3L, NOC4L, NOL7, NOL9, NOLC1, NOMO1, NOP14, NPC2, NPM1, NPM3, NPR1, NPTX1, NRAS, NRDC, NRM, NSFL1C, NSMCE3, NSUN4, NSUN5, NUDT12, NUDT16L1, NUFIP2, NUMBL, NUP107, NUP133, NUP155, NUP188, NUP210, NUP37, NUP42, NUP93, NUSAP1, NUTF2, NVL, NXF1, OAT, OCIAD1, OMA1, OSBP, OSBPL5, OXA1L, OXNAD1, PABPN1, PAFAH1B1, PAFAH1B3, PAIP1, PALLD, PALM, PANX1, PARVA, PAWR, PBXIP1, PCBP2, PCCA, PCCB, PCK2, PCM1, PCMT1, PDCD10, PDCD11, PDCD5, PDE12, PDHB, PDIA5, PDK2, PDLIM7, PDPR, PDS5A, PDS5B, PEDS1, PELP1, PEPD, PEX10, PEX16, PEX19, PFDN2, PFKL, PFKM, PFKP, PFN1, PGD, PGLS, PGM1, PGRMC2, PHF10, PHF5A, PHF8, PHIP, PHLDA2, PI4K2A, PICALM, PIGBOS1, PIGK, PIGS, PIGT, PIK3R4, PIP4P1, PITPNB, PITRM1, PKN2, PKP2, PLEC, PLGRKT, PLLP, PLOD1, PLOD2, PLPP2, PMVK, PNKD, PNN, PNPLA4, PNPLA6, PNPT1, POFUT1, POGLUT3, POLDIP2, POLR1B, POLR1C, POLR1G, POLR2E, POLR2H, PON2, POP1, POP4, PPIE, PPIH, PPIL1, PPL, PPME1, PPOX, PPP1R12A, PPP1R13L, PPP2R5D, PPP3CA, PPT1, PQBP1, PRCP, PRDX1, PREB, PRKAG1, PRKCD, PRKCI, PRKDC, PRKRA, PRNP, PRORP, PRP4K, PRPF3, PRPF40A, PRPF6, PRPSAP1, PRRC1, PRRC2A, PRRC2C, PRXL2A, PSAP, PSAT1, PSCA, PSMA2, PSMA7, PSMB3, PSMB6, PSMB7, PSMB9, PSMC1, PSMD1, PSMD10, PSMD14, PSMD3, PSMD4, PSMD5, PSMD6, PSME1, PSME2, PSMF1, PTDSS1, PTGES3, PTGFRN, PTGS1, PTK7, PTP4A1, PTPA, PTPN1, PTPN11, PTPRD, PTRH1, PTRHD1, PUM1, PUM3, PUS1, PXMP2, PYGL, PYM1, QPCTL, QRSL1, QSOX2, RAB22A, RAB23, RAB27A, RAB31, RAB34, RAB3GAP1, RAB3GAP2, RAB4A, RAB5B, RAB8B, RABL3, RACK1, RAD21, RAD50, RANBP2, RANBP6, RAP1B, RARS1, RAVER1, RBBP5, RBBP6, RBBP7, RBM12B, RBM15, RBM15B, RBM26, RBM3, RBM34, RBM42, RBM6, RBMX, RBMXL1, RCC1L, RCC2, RCE1, RCL1, RCOR1, RDH11, RDH13, RDH14, REEP4, REEP5, RELA, RFC2, RFC5, RFT1, RFTN1, RGS19, RGS9, RHEB, RHOB, RHOD, RHOT1, RIDA, RING1, RIOX2, RNF185, RNF213, RNF5, RO60, RP2, RPA3, RPF1, RPL10A, RPL13, RPL14, RPL18, RPL18A, RPL21, RPL22, RPL23A, RPL26L1, RPL27, RPL28, RPL32, RPL35A, RPL38, RPL5, RPL7L1, RPL8, RPLP1, RPN2, RPRD1B, RPS13, RPS15A, RPS16, RPS17, RPS19, RPS2, RPS20, RPS23, RPS27, RPS7, RPS8, RPS9, RRM1, RRP15, RRP7A, RTN3, RUSF1, S100A13, S100A16, S100A6, S100P, SACK1H, SAFB, SAFB2, SAMM50, SAP18, SARS2, SART3, SBDS, SCAMP2, SCAMP3, SCCPDH, SCFD2, SCML2, SCO1, SCO2, SCP2, SCRIB, SCYL1, SDCBP, SDF4, SDHAF2, SDHC, SEC16A, SEC22A, SEC22B, SEC23B, SEC23IP, SEC24B, SEC61G, SEC63, SEH1L, SELENOK, SELENOM, SENP1, SERF2, SERPINB6, SF1, SF3A1, SF3B4, SF3B5, SFPQ, SFT2D2, SFXN1, SFXN3, SHC1, SIL1, SLC12A3, SLC12A4, SLC16A1, SLC16A7, SLC1A1, SLC20A1, SLC25A11, SLC25A13, SLC25A15, SLC25A17, SLC25A26, SLC25A3, SLC25A35, SLC25A4, SLC25A40, SLC25A6, SLC27A2, SLC27A3, SLC29A1, SLC29A2, SLC2A1, SLC30A5, SLC30A7, SLC31A1, SLC35A2, SLC35A3, SLC35B1, SLC35B2, SLC35E1, SLC38A1, SLC38A10, SLC38A2, SLC39A10, SLC39A7, SLC39A9, SLC3A2, SLC41A3, SLC44A2, SLC4A2, SLC4A7, SLC6A6, SLC6A9, SLC75A1, SLC7A1, SLC7A6, SLCO3A1, SLCO4A1, SLIRP, SMARCA4, SMARCC1, SMARCD1, SMARCE1, SMC6, SMIM20, SMNDC1, SMPD4, SMS, SNAPIN, SNIP1, SNRPA, SNRPA1, SNRPD1, SNRPD2, SNRPD3, SNRPF, SNTB2, SNU13, SNX1, SNX12, SNX2, SNX6, SNX8, SP110, SPATS2, SPCS2, SPG7, SPOUT1, SPPL2A, SPR, SPTLC2, SPTY2D1, SRC, SRD5A3, SRM, SRP14, SRP54, SRPK1, SRPRA, SRRM1, SRRT, SRSF10, SRSF7, SSR1, SSR4, ST6GALNAC4, ST7, STAT1, STAT3, STIM1, STRAP, STUB1, STX12, STX18, STX6, STX8, STXBP1, STXBP2, SUGT1, SUPT6H, SUPV3L1, SURF1, SYNCRIP, SYNE1, SYNGR2, SYNGR3, SYPL1, TACSTD2, TAMM41, TAOK3, TAP1, TARBP2, TBC1D10B, TBCD, TBL3, TCF20, TCF25, TCIRG1, TCP11L1, TDRKH, TECR, TEFM, TEX10, TEX264, TFAM, TFAP2D, TFAP4, TFB1M, TFCP2, TGOLN2, THEM4, THOC2, THOC6, THRAP3, THYN1, TIA1, TIAL1, TIMM10, TIMM13, TIMM17B, TIMM22, TIMM50, TIMM8A, TIMM9, TIMMDC1, TIMP1, TIPE1, TLCD1, TM4SF1, TM9SF1, TM9SF4, TMA16, TMED3, TMED4, TMED9, TMEM109, TMEM126B, TMEM127, TMEM192, TMEM223, TMEM245, TMEM263, TMEM41B, TMEM87A, TMEM97, TMPO, TMT1B, TMTC3, TMX3, TNFRSF10A, TOE1, TOMM34, TOMM6, TOMM70, TOP1, TOR3A, TPCN1, TPP1, TPT1, TRAF2, TRAFD1, TRAM1, TRAM2, TREX1, TRIM24, TRIM26, TRIM27, TRIM33, TRIP13, TRMT1, TRMT1L, TRMT61B, TRNT1, TRRAP, TRUB2, TSG101, TSLIG3A, TSLIG3B, TSN, TSPAN4, TSR1, TST, TTI1, TUBA1B, TUBA1C, TUBA4A, TUBAL3, TUBB4A, TUBB6, TUBB8, TUBGCP2, TWF2, TXLNA, TXLNG, TYMS, U2AF2, UAP1, UBA5, UBAP2L, UBE2I, UBE2L3, UBE2V1, UBQLN1, UBQLN2, UCHL3, UCHL5, UFL1, UFM1, UFSP2, UGGT1, UGP2, UHRF1, UMPS, UNC13D, UNC93B1, UPF3B, UQCC2, UQCC6, UQCR10, UQCRB, UQCRC2, URB1, USE1, USP10, USP5, USP7, UTP11, UTP3, UTP4, UTS2, UXS1, VAMP4, VASP, VAT1, VAV2, VDAC2, VDAC3, VEZT, VKORC1L1, VMA12, VPS26A, VRK1, VRK2, VTA1, VTI1A, VTI1B, VWA8, WARS1, WARS2, WBP11, WDFY1, WDR33, WDR70, WDR74, WFS1, WWP2, XPC, XPNPEP3, XPO5, XPOT, XRN1, XRN2, YEATS4, YES1, YIPF5, YTHDF2, ZBTB11, ZC3H11A, ZC3H13, ZC3H15, ZC3H18, ZC3HAV1, ZMPSTE24, ZMYND8, ZNF148, ZNF512B, ZNF592, ZNF593, ZNF598, ZNF787, ZYX
Column: 41467_2021_26694_MOESM4_ESM.xlsx-NR-SP_altered-Gene_names
Caption: with SP group (AuSP-PEG-Ab). The results were shown in Fig. 5 and Supplementary Dataset **1**  Supplementary Dataset 1

Paper: PMC8569206 (part 1 of 2)
